Paper: PMC6805895 (part 1 of 3)
Gene lists read by software from the paper's tables and supplementary files (Rummagene). Names were converted to human gene symbols, whatever the organism studied; row order is not kept.

Column: 41467_2019_12270_MOESM4_ESM.xlsx-Sheet1-GENE
Caption: 47% of the map content vs. 27% in the whole genome study48 (Supplementary Data **1**)  Supplementary Data 1
Genes (353): SOS2, SP1, SOS1, TSC2, CXCL12, CBL, CD1C, CX3CR1, CREB1, TUBGCP3, HLA-DQB1, RAB7B, LTA, PSMA8, KLF4, CALM2, MERTK, IL13RA1, P2RX7, LTB, ADCY6, ERAP1, SOCS1, ICAM1, IL3, SMAD2, NFKBID, TAPBP, MMP25, HLA-DOB, KLRC2, PSMB10, IL2, AKT3, MARCHF1, HDAC5, LGALS9, PRKAR2A, HCST, TNFRSF1B, IRF4, HDAC4, BIRC3, ARL14, HLA-F, CALM3, SLC16A7, HLA-DRB5, PPP3CC, ROCK1, PRKAG2, LGMN, GAB2, FCGR1A, TAP2, PSME1, CCL4, ADCY2, PSME2, CD80, DEPTOR, RASSF5, TIRAP, MKNK1, WAS, TLR2, NFKBIE, LYN, IL18R1, C4B, IFNA7, MAPK9, IFNA2, PDCD1LG2, PECAM1, ZAP70, SH2D1A, KIR2DL1, HAVCR1, CSF1, IL3RA, S1PR1, KLRC1, GZMK, IRF1, NFKBIA, IL18RAP, KLRK1, CD48, IFNA4, NFATC3, NFATC2, AP2B1, HDAC10, HLA-DRB4, DUSP1, ADCY5, NCR1, CCR2, AP2A2, IL6R, CD226, PSD4, IL1R1, IRF9, IFNA14, MAPK11, HLA-DPB1, FCER1A, ADCY7, KDM6B, NFATC1, FOS, IKBKG, CCL24, ITGAM, SIRPA, IFNA6, ELANE, IL1B, CD40LG, PSMB8, ARL8B, KIT, IFNG, TLR4, TUBGCP5, HCK, ALOX15, HLA-DQA2, MAP2K3, PSMD6, MAP3K1, NCR3, CCR7, IRAK3, CXCR2, CSF1R, ITGAV, ITGAX, PRKAG1, TNIP3, CXCL2, PROS1, ADCY9, GAS6, FLT3LG, ITPR2, ULBP1, TAB2, CD86, RAET1E, SMAD4, PRKACB, HDAC11, CD1A, CX3CL1, IL5, HLA-DMA, TSC1, CYBB, CCL17, ITGAL, CSF2RA, IFNA16, CD247, TYROBP, PIK3CG, MAPK8, IRF8, MYL12B, TBL1XR1, IDO1, CCL22, CTSS, IKBKB, RHOB, MAPK10, IL4R, PSMB9, NFAT5, LTF, GZMB, MAP3K8, TGFBR2, CYTH1, TGFB3, EPAS1, RAP1A, S1PR4, EGLN2, IFNAR1, TBL1X, PRF1, FGF2, MAP3K14, SH2D1B, CLEC2B, IRS2, TIMP3, TRAF1, TNF, H3-3A, IL6ST, FGR, MYLK, IL18, BAG6, IL12B, PRKCA, IL23A, NCOR1, KIR2DS2, PRKCZ, PRKCB, PSMD5, RIPK1, PLCG2, CD14, H3-3B, RNF31, TNFRSF14, BIRC2, SPI1, WNT7B, FCAR, HLA-DRB1, CCL19, CCL2, PRKCE, MMP2, KIR3DL1, CRK, ETS1, VAV1, MAOA, NCF2, MAP2K4, PIK3CD, PIK3CA, GZMA, CLEC2D, RPTOR, TAP1, LAMP1, PIK3CB, FCER1G, CD1D, NCF4, STING1, GSK3A, KLRB1, HLA-DRA, NFKB2, PIAS1, HLA-DMB, ITPR1, PRKCQ, HLA-A, CSF3R, CALM1, MAPK1, MST1, PRKACG, RILP, CCL5, ITGB3, LCP2, GRB2, CD1B, CEBPA, PRKCD, KLRF1, SLAMF7, TNFSF10, HGF, IFNA1, SYK, PRKCH, PTGS2, CXCL16, HLA-DPA1, CCL3, KIR2DL2, RAC2, HLA-DRB3, LCK, CDH1, ADCY4, CRKL, ICAM2, CD47, STAT4, MYD88, TNIP2, PRKAB1, CREBBP, WIPF1, HLA-DQA1, IL10RA, IFNB1, RELB, MMP9, IL15, PTPN6, TIMD4, KDR, LAT, PLD2, KLRC3, ICAM3, PPP3CB, RAPGEF1, HMGB1, CEBPD, TAB3, TUBGCP6, TBX21, PRKAR2B, NCF1, HDC, CXCL10, HLA-DOA, PRKAR1A, CD40, SUMO4, LGALS3, FYN, FLT3, NFKB1, ITGB2, C3, HLA-DQB2, LRP1, TRAF3, FASLG, EGF, PIK3R1, SLC16A8, IFNA8, IRAK4, REL, MAF, AGER, IL10, KIR2DL4, IL2RB, PPP3R2, CYBA, B2M, IL21, S1PR2, CIITA

Column: 41467_2019_12270_MOESM4_ESM.xlsx-Sheet1-GENE_1
Caption: 47% of the map content vs. 27% in the whole genome study48 (Supplementary Data **1**)  Supplementary Data 1
Genes (271): TGFBR1, MAPK12, TGFB1, PCNA, MYH9, CXCL6, RBCK1, PLA2G4A, TGFB2, CFL1, MAP2K1, ARPC4, PSMC2, FCGR2A, MYL6, PPARG, PLA2G2A, IL1RAP, FN1, IL10RB, HLX, PIP5K1A, TRAF2, TIMP1, H3C4, H3C8, KITLG, PRKCG, ID3, MICB, OSBPL1A, TIMP2, ACTB, UBE2I, VTCN1, HDAC6, IFNA21, H3C6, ACTA2, MMP12, PRKCI, PIK3R2, PSMD10, H3C11, PSMB7, PRKACA, CALR, HDAC2, MAPK13, TUBG1, H3C1, PSMB5, H3C12, H3C7, MIF, CANX, TICAM1, CRP, LNPEP, S1PR3, CD70, AKT2, CDH4, C1QA, KIR3DS1, CXCL8, CSK, MYL12A, VAV3, MMP14, NGF, VAV2, HSPA1A, PSMD12, PSMF1, PSMD8, BCL3, S1PR5, H3C13, RHOA, ADCY1, MYL9, THBS1, LY96, EGLN1, ACTC1, PSMA3, ITPR3, MMP13, CTNNB1, LILRB1, ARPC3, SUMO1, MMP3, SOCS2, PSMC1, TNFSF9, TNFSF4, NFATC4, IRAK2, IRAK1, MYLK2, TUBGCP4, H3C10, IL6, ARHGEF2, PSMD2, RAB7A, PSMD9, PSMD14, IRF5, PSMA6, SUMO2, CHUK, MMP10, ACTR3, MBL2, LIMK1, C5AR1, MYL6B, PSMA2, ID1, ARPC5, FCGR2B, PVR, PLD1, NOS2, ITGB5, NECTIN2, PSMA4, PSMD3, MTOR, PSMD7, CSF3, HIF1A, FCGR3A, SHC1, ADCY3, PSMD13, ADCY8, AKT1S1, MAPK3, PAK1, PSMD11, IL12A, PSMB4, CEBPB, PSMB6, MMP11, PSMA7, PDIA3, IL12RB2, PSMB3, MAP3K7, SLC16A3, AP2A1, SH3BP2, IRF3, NCR2, AP2M1, S100A9, TUBG2, H3C15, S100A8, RELA, ARF6, ADCY10, MICA, KIR2DL3, FLT1, GATA1, PSME4, CXCL1, PSMC3, PSMD1, PSMC6, PTPN2, ADM, IFNA10, CTSD, PLCG1, MMP8, SMAD3, ANGPT1, CDC42, IL13RA2, MYC, ARPC1B, ACTA1, PPP3CA, PPP3R1, TRADD, CD274, IL1A, ACTG1, CCL7, PRKAR1B, PRKAB2, HDAC7, IL2RA, H3C14, BCAR1, PSMA1, ECSIT, MAP2K2, PSMC5, HRAS, MAPK14, C1QC, SLC16A1, ULBP2, MMP7, IL1RN, IFNA17, TRIP10, TNFRSF1A, ARPC1A, PDGFB, AKT1, EIF4E, CTSL, ULBP3, MMP1, IFNA5, PSME3, ACTR2, TRAF6, INHBA, HDAC8, SUMO3, LGALS1, GSK3B, FCGR3B, H3C2, PSMD4, MMP19, H3C3, FCGR2C, PSMC4, PDK1, ARPC2, IFI30, PSMA5, TYMP, CSF2, NFKBIB, OSM, RAF1, MYO1E, PRKAG3, RAC1, ABL1, ARG1, SHARPIN, C1QB, VEGFA, IFNA13, ARG2, STAB2, IFNAR2, CCL18, CXCR1, PLAU, CDH2, PSMB2, RUNX1, CD276, PSMB1, HMOX1, TUBGCP2, HDAC1

Column: 41467_2019_12270_MOESM7_ESM.xlsx-Unique_meta-map_genes-ADCY10
Caption: nearly the same number of objects as the innate immune response meta-map (Supplementary Data **4**)  Supplementary Data 4
Genes (158): CEBPA, MMP13, KDR, NCR3LG1, BCL3, CYTH1, CD1B, PRKCI, NCOR1, EPAS1, NECTIN2, INHBA, SUMO2, H3C8, PRKAB1, SMAD4, HDAC10, MERTK, ACTC1, S1PR5, PRKAG1, MYLK2, FCGR2C, MMP7, HCST, CALM3, MMP14, H3C11, SLC16A3, CXCL8, CD1A, CD1D, SP1, CEBPB, UBE2I, TUBGCP2, PRKCH, HDAC4, ACTA1, H3-3A, VTCN1, HDAC8, REL, IGL, CLEC2D, GATA1, TRADD, H3C3, WNT7B, KLRF1, FLT1, DEPTOR, TNIP3, PRKAG2, H3-3B, MYO1E, IDO1, PRKAG3, PRKAB2, H3C12, PDK1, SLC3A2, TUBG1, PCNA, MAF, GAS6, CD226, HDAC6, SLC16A7, TUBGCP4, HDC, H3C14, NFATC4, MYLK, GZMK, TBX21, EGLN1, S1PR2, SLAMF7, SMAD2, LRP1, SUMO3, CD1C, MARCHF1, H3C13, STAB2, MMP12, ID3, RHOB, MMP11, KDM6B, LILRB1, CD274, H3C2, MMP10, TBL1X, CDH1, TUBG2, H3C7, NFKBIE, SHARPIN, H3C4, IL1R1, ACTA2, MYL6B, ICOSLG, MYL6, RAB7B, HLX, NFAT5, HAVCR1, TIMP3, TIMD4, NFKBID, LGALS1, SPI1, SMAD3, CALM2, PDCD1LG2, CD276, TRAF1, PVR, MST1, TUBGCP5, ETS1, H3C10, TUBGCP3, THBS1, ARL14, PSD4, ARHGEF2, KMT2E, S1PR4, CLEC2B, IGK, BAG6, SLC16A8, ARL14EP, HDAC11, TYMP, MMP19, ARG2, CDH2, TRIP10, KLF4, CDH4, SUMO4, GZMA, TUBGCP6, ADM, EGLN2, H3C6, S1PR3, TBL1XR1, ID1, KLRB1, SLC16A1, ARL8B

Column: 41467_2019_12270_MOESM5_ESM.xlsx-Sheet1-Signalling_pathway_name
Caption: pathways, 30 of which contain more than 10 molecules in the sequence (Supplementary Data **2**)  Supplementary Data 2
Genes (71): CD47, DCX, TNF, KIR2DL1, IL1A, IL2, CXCL12, KIR2DL2, S100A1, KIR2DL4, FN1, CD40LG, LRP1, STING1, FCAR, KLRC1, KIR2DL3, TIMD4, NCR1, IL21, MSR1, LILRB1, NCR3, KLRB1, IL15, CR1, IL10, IL3, CX3CR1, SIRPA, TGFB1, IFNG, KIR2DS2, CD36, MERTK, SLAMF7, FCGR2B, LTF, P2RX7, CCR2, CXCL8, KLRK1, HAVCR1, THBS1, KLRG1, CCR7, KIR3DL1, IL4, IL6, IL13, P2RY2, NCR2, KLRC3, CSF1, FLT3LG, LGALS1, PECAM1, CXCR3, MIF, KIR3DS1, ADGRB1, VEGFA, CSF3, C5, CSF2, KIR2DS4, KLRC2, LGALS3, STAB2, IL18, CCR5

Column: 41467_2019_12270_MOESM5_ESM.xlsx-Sheet1-Unnamed_2
Caption: pathways, 30 of which contain more than 10 molecules in the sequence (Supplementary Data **2**)  Supplementary Data 2
Genes (73): HLA-B, CCL19, HAVCR1, BATF, C3, IL6ST, FLT3, FCAR, CSF2RB, TIMD4, CSF1R, CXCL10, CEBPB, HLA-C, LGALS3, PECAM1, FN1, CSF2RA, SLC16A8, RAC2, ACTA2, TGFB1, CALR, CD36, HLA-G, CRP, S1PR3, MYD88, C5AR2, INPP5D, PTPN11, CX3CL1, PLCG1, IL10, MRC1, FCER1G, ICOSLG, PTK2, PROS1, KLRC1, IRF3, KLRB1, CXCL8, CTNNB1, ITGB1, CD47, S100A9, TBX21, CXCL12, CCL2, TYROBP, IFNG, CCL3, BAG6, LTF, LCK, ITGB3, P2RY2, JAK2, CXCR3, PTGER4, IRF8, PTGS2, MSR1, ID1, PCNA, CR1, RAET1E, CD226, IL4R, CXCR2, CD1D, CD74

Column: 41467_2019_12270_MOESM5_ESM.xlsx-Sheet1-Unnamed_3
Caption: pathways, 30 of which contain more than 10 molecules in the sequence (Supplementary Data **2**)  Supplementary Data 2
Genes (79): GZMB, KIR2DL3, MAPK1, SIRPA, CCR7, NCR3LG1, LGALS1, TIMP2, NLRP3, SLC16A1, MAPK3, PTGS2, AGER, C5AR1, MERTK, PIK3CA, CXCR4, ICAM1, LILRB1, CCR5, STAT1, ZAP70, TNFSF10, PLD1, CD1D, MFGE8, CXCL12, CCL3, FASLG, STAT6, ITGA4, IL21, HLA-DRA, KIR3DS1, CCL4, PVR, KIR2DS2, SYK, S1PR2, KLRC3, CRP, LRP1, CSF1, STAT3, PTPRC, IL1R1, CX3CR1, SLC3A2, RAC2, FCER1A, IRF8, PIK3CD, CXCR3, IFNG, VAV1, CXCL10, ITGAX, HLA-G, FCER1G, KLRD1, TYK2, CD36, NFATC2, IL6, CXCR1, TBX21, FCGR2B, ACTA2, CD80, KMT2E, PTPN11, SOCS1, IL23A, MAPK14, ACTA1, TGFB2, CD1B, CXCL8, BATF

Column: 41467_2019_12270_MOESM5_ESM.xlsx-Sheet1-Unnamed_4
Caption: pathways, 30 of which contain more than 10 molecules in the sequence (Supplementary Data **2**)  Supplementary Data 2
Genes (70): IL10, TNFSF4, ARG1, KIR3DS1, NFATC3, AKT3, MAP2K3, CXCL8, KIR2DL4, PLD2, STAT3, TGFB2, GAS6, S100A8, ACTB, TGFB3, CD244, RAC1, CCL4, KLRC2, CSF2RA, CD40, SYK, CD1C, ACTA1, KLRD1, HLA-C, HLA-DRA, FYN, PTPN11, MKNK1, PIK3CG, TYROBP, MAPK1, VAV1, AKT1, TIMP1, ICAM2, NFKBIB, PTK2, P2RX7, FCER2, CBL, IGK, RASSF5, SPI1, THBS1, ITGAV, S1PR1, IL18, C5, MAPK11, PIK3CB, CXCR1, IDO1, ID3, KIR2DS4, MAP2K2, TNF, INPP5D, STAB1, IL13, ITGB2, CSF2, IL1RAP, FOSB, CASP1, CDH1, SH2D1A, ACTG1

Column: 41467_2019_12270_MOESM5_ESM.xlsx-Sheet1-Unnamed_5
Caption: pathways, 30 of which contain more than 10 molecules in the sequence (Supplementary Data **2**)  Supplementary Data 2
Genes (65): TGFB3, CD1B, HLA-DOB, ACTG1, PTGER2, CD48, IL18R1, NCR3, SHC1, PYCARD, CDH1, VEGFA, HIF1A, IL6, CRK, MIF, IDO1, CTNNA1, CLEC2D, CD86, JAK1, CCL5, ACTC1, S1PR5, SLC16A3, IL12B, PTK2B, NFKBIA, MAPK12, CXCL8, PTPN11, CSF3R, NFKBIB, MAPK3, IL23A, STAB2, JUNB, PIK3CA, IGL, IFNG, MAPK1, SH2D1A, ICAM1, KIR2DS2, HLA-E, AKT2, IL10RB, VAV1, S1PR4, FYN, KLRD1, RAP1A, SYK, CTSS, TYROBP, TIMP3, CBL, STAT3, RAC2, CLEC2B, INPP5D, C1QC, CXCR2, NFATC4, FCER1G

Column: 41467_2019_12270_MOESM5_ESM.xlsx-Sheet1-Unnamed_6
Caption: pathways, 30 of which contain more than 10 molecules in the sequence (Supplementary Data **2**)  Supplementary Data 2
Genes (61): PLCG1, PLCG2, IL18RAP, REL, PIK3CA, S1PR5, IL3RA, SHC1, CD1A, CCL5, CDH2, H3C15, ACTC1, PIK3CD, IL12B, JUND, CXCR4, IFNG, IKBKB, CSF3R, CRK, CSK, MIF, PPP3R2, STAT3, HCK, NCR2, AKT3, ACTG1, TBK1, MYL6, IGK, IRF8, SMAD3, MAPK1, SLC16A7, ZAP70, CD1C, IL1B, PIK3CB, GRB2, FYN, ABL1, CTNNA2, HLA-F, TNF, SYK, S1PR4, HLA-DPA1, TGFB1, C1QC, KIR2DL1, CD80, MAPK13, ITGAV, LCK, NECTIN2, HLA-E, C1QB, MAPK11, IL12A

Column: 41467_2019_12270_MOESM5_ESM.xlsx-Sheet1-Unnamed_7
Caption: pathways, 30 of which contain more than 10 molecules in the sequence (Supplementary Data **2**)  Supplementary Data 2
Genes (62): LCP2, PDK1, LYN, PLCG2, C4B, PRF1, TGFB1, MAPK12, MYL9, MRC1, MAPK10, FCGR2B, RELB, HCK, NFKBIB, AKT1, C1QA, PCNA, PIK3R2, PIK3CD, MKNK1, VEGFA, CD83, MAFK, ZAP70, IL12A, FCER1G, IGH, TYROBP, CRK, SMAD2, STAT3, PVR, JAK1, IL15, CTNNA3, PIK3CG, MYD88, SYK, P2RX7, CD1A, FN1, PIK3CB, NFKB1, NFKBIA, PLCG1, HLA-G, SMAD3, SMAD4, CEBPB, IL3, CDH4, PPP3R1, IL23A, VAV1, SH2D1B, HLA-C, WAS, ICAM2, CSF2, HLA-DPB1, CD247

Column: 41467_2019_12270_MOESM5_ESM.xlsx-Sheet1-Unnamed_8
Caption: pathways, 30 of which contain more than 10 molecules in the sequence (Supplementary Data **2**)  Supplementary Data 2
Genes (54): IFNG, ACTR2, PIK3R1, AKT1, IFNAR2, IGL, PTPRC, IL12B, ABL1, KDR, ICOSLG, SMAD3, C3, KMT2E, HLA-DRA, PIK3CG, CD1C, MAPK13, STAT1, PIK3CD, MAPK3, RAC1, VAV1, LYN, C4B, PLCG1, IKBKG, CBL, FYN, HIF1A, CD86, HLA-DQA1, TGFBR1, NCR1, ADCY8, CD247, ICAM1, MYH9, TNFSF10, JAK2, SH3BP2, NFKBIE, HLA-B, NFATC1, NFKBIB, NFKBID, AKT2, TGFB1, IL10, PTPN11, MYC, ZAP70, HLA-C, BCAR1

Column: 41467_2019_12270_MOESM5_ESM.xlsx-Sheet1-Unnamed_9
Caption: pathways, 30 of which contain more than 10 molecules in the sequence (Supplementary Data **2**)  Supplementary Data 2
Genes (48): IGK, PRKCI, MSR1, NFKBIZ, FCGR3A, WAS, TBX21, ZAP70, PIK3CG, TNFSF4, IGL, AKT2, KIR2DL1, HLA-DQB2, AKT3, HLA-DQA2, PIK3R2, FASLG, ETS1, IL12A, CRK, MAPK3, C3, SYK, MBL2, LCP2, HMGB1, SHARPIN, AKT1, IL6ST, VAV1, FOSB, MAPK1, MAPK14, SH2D1A, TGFBR2, LCK, CHUK, FCGR1A, SPI1, ACTR3, PIK3R1, HLA-DQB1, MICB, PIK3CA, FYN, PLCG2, FLT1

Column: 41467_2019_12270_MOESM5_ESM.xlsx-Sheet1-Unnamed_10
Caption: pathways, 30 of which contain more than 10 molecules in the sequence (Supplementary Data **2**)  Supplementary Data 2
Genes (45): INPP5D, IGH, AKT2, HLA-DQB2, LYN, PIK3CD, ITGB2, CD80, IGK, IFNB1, NCR1, MBL2, MAPK1, MAPK10, PIK3R1, PIK3R2, FCGR3B, HLA-DQB1, HCK, MAFA, JUNB, MAFK, VAV1, HLA-G, PLCG1, HLA-DMA, CBL, IRAK1, ABL1, SYK, TGFB2, PIK3CB, TYK2, SMAD3, FGR, PRKCH, MICA, CXCL8, WIPF1, STAT4, ARPC2, CD36, MAPK3, AKT3, FOSB

Column: 41467_2019_12270_MOESM5_ESM.xlsx-Sheet1-Unnamed_11
Caption: pathways, 30 of which contain more than 10 molecules in the sequence (Supplementary Data **2**)  Supplementary Data 2
Genes (44): IFNAR1, FOSB, SLAMF7, VEGFA, TRAF6, MAPK10, IGH, JUNB, HLA-DQB2, HLA-F, IL1A, CBL, IKBKB, CRP, CRK, PIK3CA, LYN, HLA-DMB, CRKL, WASF2, MAPK11, FYN, LCP2, LAT, CD86, ITGB2, PIK3R2, PAK1, JAK1, PIK3R1, ARPC3, PTPN11, TGFB1, HLA-DQB1, ACTA1, AKT1, AKT3, JUND, HLA-DPB1, WAS, MAFB, MAPK1, MAPK3, IL12RB2

Column: 41467_2019_12270_MOESM5_ESM.xlsx-Sheet1-Unnamed_12
Caption: pathways, 30 of which contain more than 10 molecules in the sequence (Supplementary Data **2**)  Supplementary Data 2
Genes (42): JUNB, PIK3CD, FN1, MAPK1, HLA-DPB1, IL12B, TGFB3, HLA-DOA, FCGR1A, PIK3CG, MAPK12, HLA-DRB3, IKBKG, FLT1, IL12RB2, AKT2, MAPK3, VAV1, BIRC3, ACTA2, IGL, CD36, HLA-DQB2, PIK3CA, MAPK11, PIK3CB, MAFF, CD244, CCR5, MKNK1, ITGA5, PRKCA, ARPC4, HIF1A, SHC1, ARPC2, HLA-DRA, SYK, IRAK4, ZAP70, IL2RG, ARPC3

Column: 41467_2019_12270_MOESM5_ESM.xlsx-Sheet1-Unnamed_13
Caption: pathways, 30 of which contain more than 10 molecules in the sequence (Supplementary Data **2**)  Supplementary Data 2
Genes (40): HLA-DOB, PIK3CG, MAPK12, MAPK13, SMAD4, ACTB, STAT6, HLA-DRB1, ARPC2, STAT3, JUND, LCK, GRB2, PAK1, LYN, MAPK3, MIF, PLCG2, PIK3CD, CXCL8, NFKBIE, HLA-DQA1, CD36, IGK, MAP3K14, PRKCB, MAFG, PIK3CB, ARPC5, MAPK1, FCGR3A, ARPC1A, ETS1, NFKB1, STING1, HLA-DRB3, MAP2K1, PLCG1, AKT3, HLA-DRA

Column: 41467_2019_12270_MOESM5_ESM.xlsx-Sheet1-Unnamed_14
Caption: pathways, 30 of which contain more than 10 molecules in the sequence (Supplementary Data **2**)  Supplementary Data 2
Genes (44): HCK, GRB2, ARPC4, MAPK1, MICA, IFNG, MAP2K3, PIK3CD, PRKAR2A, MIF, FCGR2C, ACTC1, HLA-DRB3, PLCG1, THBS1, PLCG2, PRKCE, IFNB1, NFKBIE, PIK3CG, JAK3, STAT1, MAPK13, ITGB1, MAP3K7, RIPK1, HLA-DRB1, CXCL8, TYK2, FN1, CD247, HLA-DQB1, JUND, ARPC1B, HLA-DRB4, HLA-DRA, SMAD3, HLA-DPA1, KIR2DL4, STAT4, KLRF1, ITGAL, MAPK8, IGH

Column: 41467_2019_12270_MOESM5_ESM.xlsx-Sheet1-Unnamed_15
Caption: pathways, 30 of which contain more than 10 molecules in the sequence (Supplementary Data **2**)  Supplementary Data 2
Genes (38): HLA-DRB3, FASLG, IL18R1, RELA, IFNB1, MAPK9, AKT1, PIK3R1, MST1, MRC2, MAPK11, FCGR3B, IL10RA, CIITA, IL12RB2, HLA-DPB1, HLA-DRB4, MAFA, ACTG1, INPP5D, ALOX15, SOS1, JAK3, MAPK3, HLA-DRB5, CXCL8, IL10, PRKCA, RAC2, PRKCD, CD209, THBD, RIPK1, HLA-DQB2, IRAK2, PIK3CD, ARPC5, RHOA

Column: 41467_2019_12270_MOESM5_ESM.xlsx-Sheet1-Unnamed_16
Caption: pathways, 30 of which contain more than 10 molecules in the sequence (Supplementary Data **2**)  Supplementary Data 2
Genes (38): ARPC4, HLA-DQB2, MAPK12, MAP2K2, WAS, PRMT5, JAK1, HLA-DPB1, SHC1, FLT3LG, ARHGEF2, MAPK10, PIK3CG, HLA-DRB4, PIK3R2, HLA-DQA1, SH3BP2, ALOX15, PIK3CB, AKT2, LGALS3, STAT4, NCR2, HLA-DRA, MAFB, JAK2, MAFK, CXCL8, MAPK1, PRKCB, IL18RAP, CCR2, HLA-DRB5, TYROBP, IL6R, PRKCG, SOS2, MYH9

Column: 41467_2019_12270_MOESM5_ESM.xlsx-Sheet1-Unnamed_17
Caption: pathways, 30 of which contain more than 10 molecules in the sequence (Supplementary Data **2**)  Supplementary Data 2
Genes (38): ARG1, RAC1, PRKCZ, THBS1, STAT3, PSD4, PIK3R1, JAK1, LTA, GATA1, IL12RB2, MAPK13, NFKB1, MAFF, CIITA, AKT3, MICA, PXN, MYL12B, ZAP70, PRKCE, LAT, INPP5D, MAPK11, HLA-DQA2, CD1A, HCK, MAFK, PIK3R2, CD80, IRAK1, HLA-DRB5, NOS2, PTPN11, PIK3CD, ADCY10, MAP2K1, ROCK1

Column: 41467_2019_12270_MOESM5_ESM.xlsx-Sheet1-Unnamed_18
Caption: pathways, 30 of which contain more than 10 molecules in the sequence (Supplementary Data **2**)  Supplementary Data 2
Genes (41): HIF1A, HLA-DQB1, MAPK1, IRAK4, IL18R1, ITGAX, IL21, PIK3R1, MYL12A, IL18RAP, VCAM1, MMP9, MAPK12, CSK, MAPK10, CD1B, JAK1, PRKCG, TLR4, MAPK14, ITGAM, MAFG, TYK2, PIP5K1A, IGL, NOS2, RELA, MIF, SYK, PIK3CG, MRC1, CD86, LCP2, SOCS3, MAFK, MAFA, TBX21, CD80, TGFBR2, MAP2K2, FASLG

Column: 41467_2019_12270_MOESM5_ESM.xlsx-Sheet1-Unnamed_19
Caption: pathways, 30 of which contain more than 10 molecules in the sequence (Supplementary Data **2**)  Supplementary Data 2
Genes (37): CD86, PRF1, IFNG, MAPK8, MKNK1, HLA-DRB3, PIK3CA, PIK3CG, MAPK11, IL2RA, MAPK3, IRAK3, MAPK13, IL10, AKT1, TBX21, MAP2K3, HLA-DQB1, CD1C, IL6, MYO1E, IGK, CYTH1, CCL5, LCP2, HLA-DPB1, MAFB, ARPC1B, PRKCZ, SOS2, IL18RAP, HLA-DRA, JAK2, MMP9, IL2RG, ITGB2, HLA-DQB2

Column: 41467_2019_12270_MOESM5_ESM.xlsx-Sheet1-Unnamed_20
Caption: pathways, 30 of which contain more than 10 molecules in the sequence (Supplementary Data **2**)  Supplementary Data 2
Genes (35): ARPC1A, MAFA, IL2RA, LCK, TGFB1, PAK1, HLA-DRB1, PRKCD, TYK2, PIK3CB, HLA-DRA, CD74, JUN, PIK3R2, PRKCQ, JAK2, HLA-DOA, CCL3, AKT2, MAPK1, STAT3, ICAM1, MAPK9, IGH, CANX, IL18RAP, IFNG, CD1D, SP1, HLA-DRB3, RHOA, JAK1, MAPK14, VAV1, MAPK12

Column: 41467_2019_12270_MOESM5_ESM.xlsx-Sheet1-Unnamed_21
Caption: pathways, 30 of which contain more than 10 molecules in the sequence (Supplementary Data **2**)  Supplementary Data 2
Genes (35): ZAP70, MAP2K3, MAFB, FOSL1, CCL2, PRF1, MAPK13, IL4, AKT3, CD40, IL2RG, ARL14EP, HLA-DQB2, LCP2, HLA-DOB, PAK1, IRF1, STAT1, PRKCH, HLA-DRB4, HLA-DRB1, TYK2, C3, PLCG1, SMAD2, FN1, IL12RB2, INPP5D, PIK3R2, ROCK1, PIK3R1, CXCL8, IL6, TGFBR2, TBX21

Column: 41467_2019_12270_MOESM5_ESM.xlsx-Sheet1-Unnamed_22
Caption: pathways, 30 of which contain more than 10 molecules in the sequence (Supplementary Data **2**)  Supplementary Data 2
Genes (31): PIK3CA, CD80, HLA-DRB3, HLA-DPA1, KLRK1, MYL6, VAV1, IL21R, HLA-DQA2, MAFA, IFNG, PIK3CB, MAFF, HLA-DRB5, IL10, CREB1, PLCG2, B2M, JUN, IL6ST, IL2RB, HLA-DQB2, ITGAM, TYK2, NCR1, FCGR2A, NOS2, PIK3CG, ICAM1, PRKCQ, MAPK11

Column: 41467_2019_12270_MOESM5_ESM.xlsx-Sheet1-Unnamed_23
Caption: pathways, 30 of which contain more than 10 molecules in the sequence (Supplementary Data **2**)  Supplementary Data 2
Genes (33): MAPK14, CXCL8, MAFG, FOSL2, HLA-DQA2, STAT5B, MAFB, MAF, IL6R, PRKCI, MAPK3, CD80, JUNB, IFNB1, HLA-DMB, HLA-A, MAPK8, CD86, ITGAL, MYL6B, TNF, HLA-DRB4, STAT3, HLA-DRB5, SYK, PIK3CB, ACTB, NCR2, HCST, IFNG, IL12RB2, THBS1, PIK3R1

Column: 41467_2019_12270_MOESM5_ESM.xlsx-Sheet1-Unnamed_24
Caption: pathways, 30 of which contain more than 10 molecules in the sequence (Supplementary Data **2**)  Supplementary Data 2
Genes (31): PIK3R2, IFNB1, STAT5A, ARPC1B, CD226, VEGFA, SOCS3, LTA, MAPK3, GRB2, STAT4, JAK2, RELA, IRAK3, HSPA1A, MYL9, MYL6B, HLA-DRB5, CD83, LY96, HLA-B, MAPK1, MAPK9, PRMT5, NECTIN2, SOS1, STAT6, HLA-DQA1, PIK3CD, JUND, GZMB

Column: 41467_2019_12270_MOESM5_ESM.xlsx-Sheet1-Unnamed_25
Caption: pathways, 30 of which contain more than 10 molecules in the sequence (Supplementary Data **2**)  Supplementary Data 2
Genes (29): LYN, MYL12A, HLA-DRA, DUSP1, MAPK8, PRMT5, PAK1, IL12A, KLRK1, HLA-DQA2, FCER1G, PIK3CD, MAP2K1, HLA-DPB1, CXCL10, ACTR3, MIF, PIK3CG, TNF, STAT3, HLA-DMB, CD80, PRF1, ARPC1A, HLA-C, NFKBIA, MAPK1, IL2RG, NFKBIE

Column: 41467_2019_12270_MOESM5_ESM.xlsx-Sheet1-Unnamed_26
Caption: pathways, 30 of which contain more than 10 molecules in the sequence (Supplementary Data **2**)  Supplementary Data 2
Genes (31): HLA-DMA, CSF2, IL12A, IRAK1, MYL12B, KLF4, MAP2K2, TBX21, EPAS1, HLA-E, MIF, HLA-DQB1, ITGAX, STAT3, STAT1, NCR3, NFKBIB, HLA-DPB1, ACTR2, JAK3, CXCL2, PIK3R1, CALM2, PIK3CA, FOS, CXCL8, PLD1, CIITA, MAFF, VAV1, IL10

Column: 41467_2019_12270_MOESM5_ESM.xlsx-Sheet1-Unnamed_27
Caption: pathways, 30 of which contain more than 10 molecules in the sequence (Supplementary Data **2**)  Supplementary Data 2
Genes (30): IL18RAP, IL12B, MAOA, HMGB1, PIK3R1, ACTB, CALM3, MAFG, PRKAB1, CCR2, VEGFA, HLA-DRB3, VAV1, NOS2, MAPK3, TNF, PLD2, NFKBIE, IL2RA, FOSB, TNFSF10, PIK3R2, SOCS3, CD86, IRS2, HLA-F, IRF5, MYD88, PIK3CB, SH2D1A

Column: 41467_2019_12270_MOESM5_ESM.xlsx-Sheet1-Unnamed_28
Caption: pathways, 30 of which contain more than 10 molecules in the sequence (Supplementary Data **2**)  Supplementary Data 2
Genes (28): ARG1, JAK1, MTOR, CALM1, FOSL1, ALOX15, IRAK4, IRF3, MAPK1, CXCL8, MAP2K1, HLA-DRA, STAT6, HIF1A, IL2RB, CSF1R, SMAD2, ACTR3, FCER2, PLCG1, GRB2, HLA-DRB1, JUN, ETS1, IL4R, HLA-G, IL15RA, CD80

Column: 41467_2019_12270_MOESM5_ESM.xlsx-Sheet1-Unnamed_29
Caption: pathways, 30 of which contain more than 10 molecules in the sequence (Supplementary Data **2**)  Supplementary Data 2
Genes (29): IL2RG, JUN, PIK3CB, MIF, NFKB1, PRKACG, ICAM1, HLA-DQB1, CXCL8, MAP2K2, IL4R, LGALS3, NOS2, HLA-DRB3, ACTR2, TGFBR2, TLR2, TBX21, HLA-DRB4, TRAF1, MYD88, IL1A, PLCG2, IL10, FOSL2, MRC2, ULBP2, PPARG, MAOA

Column: 41467_2019_12270_MOESM5_ESM.xlsx-Sheet1-Unnamed_30
Caption: pathways, 30 of which contain more than 10 molecules in the sequence (Supplementary Data **2**)  Supplementary Data 2
Genes (28): TRAF6, INHBA, PIK3CD, PIK3R2, MAPK3, TLR4, AKT1, TGFB1, CD80, STAT3, ARF6, TBX21, DUSP1, ARG1, MAF, IFNG, TGFBR1, IL12B, HLA-DRB5, ULBP3, PIK3CG, IL2RA, STAT5B, HLA-DRB1, RELA, CXCL1, PIK3CA, MICB

Column: 41467_2019_12270_MOESM5_ESM.xlsx-Sheet1-Unnamed_31
Caption: pathways, 30 of which contain more than 10 molecules in the sequence (Supplementary Data **2**)  Supplementary Data 2
Genes (27): PRKACA, ULBP1, IRF3, MMP9, PIK3R1, MAPK3, MAPK1, IL13RA1, MAF, MAFB, HMGB1, CD83, FOS, TGFB2, PIK3CB, STAT5A, PRKACB, AKT2, PIK3R2, INHBA, TNF, IL15, PIK3CA, PSMA1, KLRK1, JAK2, HLA-DRB4

Column: 41467_2019_12270_MOESM5_ESM.xlsx-Sheet1-Unnamed_32
Caption: pathways, 30 of which contain more than 10 molecules in the sequence (Supplementary Data **2**)  Supplementary Data 2
Genes (25): TRADD, IL5, PSMA2, JUN, MTOR, CCL2, AKT3, IL13, HLA-DOA, MAFA, TLR4, PIK3CD, FOSL1, HLA-DRB4, PLA2G2A, TGFBR2, MAPK1, TGFB3, LCK, PRKACB, HLA-DRB5, STAT6, CXCR4, IFNG, KIR2DL4

Column: 41467_2019_12270_MOESM5_ESM.xlsx-Sheet1-Unnamed_33
Caption: pathways, 30 of which contain more than 10 molecules in the sequence (Supplementary Data **2**)  Supplementary Data 2
Genes (24): IL18R1, SH2D1A, MAPK3, FOSL2, PIK3CA, IFNG, MAP3K7, PIK3CG, LGALS3, JAK2, IL10, PLA2G4A, VEGFA, KLRK1, MAFG, IFNA13, PSMA3, PRKACG, TNF, FOSL1, TNIP3, BATF, HLA-DOB, HIF1A

Column: 41467_2019_12270_MOESM5_ESM.xlsx-Sheet1-Unnamed_34
Caption: pathways, 30 of which contain more than 10 molecules in the sequence (Supplementary Data **2**)  Supplementary Data 2
Genes (25): NFATC1, TAB2, PSMA4, SPI1, IFNB1, FASLG, PRMT5, MYC, PIK3R1, NFKB1, TRADD, PIK3CB, CD1D, H3-3B, ARG1, PRKAB1, MMP9, TNF, IL6, CSF1R, ACTB, MAFK, SMAD2, CSF2RB, MAPK1

Column: 41467_2019_12270_MOESM5_ESM.xlsx-Sheet1-Unnamed_35
Caption: pathways, 30 of which contain more than 10 molecules in the sequence (Supplementary Data **2**)  Supplementary Data 2
Genes (26): IFNA10, MAFF, HLA-DQB1, IL18R1, IRF1, CD1B, EPAS1, IFNB1, IL2RB, PSMA5, H3-3A, IRF5, PIK3R2, PRKAB2, HLA-DPA1, IL1RN, VEGFA, IL18, PIK3CD, PIK3R1, NFATC3, CD86, CXCL1, CSF1, CXCL8, IL10

Column: 41467_2019_12270_MOESM5_ESM.xlsx-Sheet1-Unnamed_36
Caption: pathways, 30 of which contain more than 10 molecules in the sequence (Supplementary Data **2**)  Supplementary Data 2
Genes (24): TNFRSF1A, IFNA17, PSMA6, FOSL2, INPP5D, CCL4, IL6ST, TNF, HLA-DMB, DUSP1, EPAS1, JAK1, PIK3CG, TAB2, MAPK14, NRL, NFATC2, PTGS2, PIK3R2, IL12RB2, IL10, CXCL8, PRKAG1, CD1C

Column: 41467_2019_12270_MOESM5_ESM.xlsx-Sheet1-Unnamed_37
Caption: pathways, 30 of which contain more than 10 molecules in the sequence (Supplementary Data **2**)  Supplementary Data 2
Genes (23): ATF1, STAT4, HLA-DQA1, ICAM1, SOCS3, PIK3R1, MRC1, IL12B, MTOR, TRAF2, IFNA16, PRKAG2, NFATC4, PSMA7, CCL4, PRKAG3, VEGFA, MYC, CCL3, JAK1, PRMT5, MAPK9, FOSL1

Column: 41467_2019_12270_MOESM5_ESM.xlsx-Sheet1-Unnamed_38
Caption: pathways, 30 of which contain more than 10 molecules in the sequence (Supplementary Data **2**)  Supplementary Data 2
Genes (21): IL12A, HLA-DQA2, PIK3R2, MYD88, IL18, FOSL2, PSMA8, IFNA14, LYN, RIPK1, STAB1, IRF5, TYK2, HLA-DQB2, ETS1, CD1A, CCL24, ATF2, PRKAG3, NFAT5, PRF1

Column: 41467_2019_12270_MOESM5_ESM.xlsx-Sheet1-Unnamed_39
Caption: pathways, 30 of which contain more than 10 molecules in the sequence (Supplementary Data **2**)  Supplementary Data 2
Genes (23): PSMB1, HLA-DMA, IL12B, PRKAR1A, STAT3, FCER2, HRAS, CXCL1, PRMT5, CCR7, ARG2, NFKBIA, MYD88, TBX21, TGFB3, CXCL8, BIRC2, JAK3, ATF3, CALM1, NRL, ITGB2, MAPK13

Column: 41467_2019_12270_MOESM5_ESM.xlsx-Sheet1-Unnamed_40
Caption: pathways, 30 of which contain more than 10 molecules in the sequence (Supplementary Data **2**)  Supplementary Data 2
Genes (18): IL2RA, CSF2, PRKAR1B, STAT1, CALM2, IL23A, MAPK3, PSMB2, BATF, BIRC3, PRKAB2, TIRAP, JDP2, PIK3R2, HLA-DPB1, MAPK8, IL4R, HMOX1

Column: 41467_2019_12270_MOESM5_ESM.xlsx-Sheet1-Unnamed_41
Caption: pathways, 30 of which contain more than 10 molecules in the sequence (Supplementary Data **2**)  Supplementary Data 2
Genes (20): ID3, CSF2, MAP3K14, BATF2, PRKAR2A, IFNG, SHC1, TRAF1, MAPK9, JUN, MAPK1, HLA-DRB1, VEGFA, IL2RB, PSMB3, CALM3, IL1B, H3C13, IL4R, STAT5B

Column: 41467_2019_12270_MOESM5_ESM.xlsx-Sheet1-Unnamed_42
Caption: pathways, 30 of which contain more than 10 molecules in the sequence (Supplementary Data **2**)  Supplementary Data 2
Genes (19): CCL19, INHBA, HLA-DQB1, HLA-DQA1, RELA, HLA-A, MAF, PRKAR2B, STAT5A, TNF, IL1RN, INPP5D, HMGB1, CCL2, STAT1, HLA-DRB3, PSMB4, FOS, BATF3

Column: 41467_2019_12270_MOESM5_ESM.xlsx-Sheet1-Unnamed_43
Caption: pathways, 30 of which contain more than 10 molecules in the sequence (Supplementary Data **2**)  Supplementary Data 2
Genes (16): HLA-DOA, CXCL10, CSF2RA, JUN, JDP2, JAK1, HLA-DQB2, BATF2, HRAS, MIF, CXCL8, NFKBIA, PSMB5, MMP9, IFNG, TGFB1
